Paper: PMC8661034 (part 1 of 4)
Source: Rummagene, which extracts columns of genes from supplementary tables. Genes are given as human symbols even where the study used another organism, and not in the table's order.

Column: Table2.XLSX-Sheet1-Annotation_in_vertebrates
Caption: Click here for additional data file
Genes (198): ADRM1, ALG12, ANAPC2, APTX, ARMC6, ASPH, ATAD3A, ATM, ATR, B3GALNT2, BCL10, BECN1, CCDC85C, CCT3, CDK1, CERK, CLEC16A, CLINT1, CLNS1A, CNOT1, COPS2, COPS8, COX11, CRYZL1, CYP20A1, DAP3, DCTN5, DDX1, DDX51, DDX54, DHCR7, DHDDS, DICER1, DNAI4, DNAJC21, DPH7, DPM1, DRC4, DYNC2I1, DYNC2I2, DYNC2LI1, EBNA1BP2, ECD, ECPAS, EIF2B1, EIF2B2, EIF2B5, EIF2D, EIF3A, EIF3L, EIF5, ELP4, EMG1, EXOC7, EXOSC2, FANCD2, FEN1, GET4, GFM2, GNL3, GPR161, GRB2, GUF1, HBS1L, HDHD2, HEATR1, HSP90B1, IARS1, IFT46, IFT74, IGHMBP2, IPO11, IPO5, KNTC1, LARP4, LARS1, LIAS, LSM4, MAK16, MAPDA, MAPKAP1, MARS2, MED17, MRPL10, MRPL20, MRPL24, MRPL27, MRPL45, MRPL51, MRPS17, MRPS30, MRPS31, MRRF, MTG2, MTOR, NAA20, NAP1L1, NARS1, NCLN, NDUFAF5, NF1, NIF3L1, NOC2L, NOC4L, NOL8, NPEPPS, NPLOC4, NUBP1, NUBPL, NUDCD2, NUDT1, NUP133, ORC3, ORC5, PALS1, PARS2, PDCD2, PDIA4, PDIA6, PDSS1, PDZD11, PEX1, PFDN4, PMPCA, POLR1A, POLR1E, POLR3H, PPAT, PSMA5, PSMC5, PSMD11, PSMD13, PSMD3, PSMD5, PSMD6, PSMG2, PTCD1, PWP1, RABL6, RAD50, RDH10, RECQL, RECQL5, RFC2, RFC3, RFX6, RIOK1, RNF10, RNF220, RRAGA, RRP7A, RSL1D1, RSL24D1, RTCB, SEC13, SEC22B, SLC25A3, SLC30A5, SMG1, SPDL1, SRRD, SSU72, STRADA, SUGP1, TACC3, TAF5L, TAMM41, TBC1D13, TBCE, TBL3, TBX20, THUMPD3, TMEM267, TPRKB, TRAF6, TRAPPC8, TRIP12, TSEN2, TTF2, TUBB, TUBGCP4, TXN, TXNDC9, TYMS, UBR3, UCHL5, UFL1, UGGT1, UMPS, VPS25, VPS8, WDPCP, WDR43, WDR91, XRCC5, YARS1, YEATS2, ZW10

Column: Table2.XLSX-Sheet1-Unnamed_15
Caption: Click here for additional data file
Genes (206): ADRM1, ALG12, ANAPC2, APTX, ARID1A, ARMC6, ASPH, ATAD3A, ATM, ATR, B3GALNT2, BCL10, BECN1, CCDC85C, CCT3, CDC37, CDK1, CERK, CLEC16A, CLINT1, CLNS1A, CNOT1, COPS2, COPS8, COX11, CRYZL1, CYP20A1, DAP3, DCTN5, DDX1, DDX51, DDX54, DHCR7, DHDDS, DICER1, DNAI4, DNAJC21, DPM1, DRC4, DYNC2I1, DYNC2I2, DYNC2LI1, EBNA1BP2, ECD, ECPAS, EIF2B1, EIF2B2, EIF2B5, EIF2D, EIF2S2, EIF3A, EIF3L, EIF4G3, EIF5, ELP4, EMG1, EXOC7, EXOSC2, FANCD2, FEN1, GET4, GFM2, GNL3, GPR161, GRB2, GUF1, HBS1L, HDHD2, HEATR1, HSP90B1, HSPA4, IARS1, IFT46, IFT74, IGHMBP2, IMPDH2, IPO11, IPO5, KIAA0825, KPNA6, LARP4, LARS1, LIAS, LSM4, MAK16, MAPDA, MAPKAP1, MARS2, MED17, MRPL10, MRPL20, MRPL24, MRPL27, MRPL45, MRPL51, MRPS17, MRPS30, MRPS31, MRRF, MTOR, NAA20, NAP1L1, NARS1, NCLN, NDUFAF5, NF1, NIF3L1, NOC2L, NOC4L, NOL8, NPEPPS, NPLOC4, NUBP1, NUBPL, NUDCD2, NUDT1, NUP133, ORC3, ORC5, PALS1, PARVB, PDCD2, PDIA4, PDIA6, PDSS1, PDZD11, PEX1, PFDN4, PMPCA, POLR1A, POLR1E, POLR3H, PPAT, PSMA5, PSMC5, PSMD11, PSMD13, PSMD3, PSMD5, PSMD6, PSMG2, PTCD1, PWP1, RABL6, RAD50, RDH10, RECQL, RECQL5, RFC2, RFC3, RIOK1, RNF10, RNF220, RRAGA, RRP7A, RSL1D1, RSL24D1, SEC13, SEC22B, SLC25A3, SLC30A5, SMC2, SMG1, SPDL1, SRRD, SRRM3, SSU72, SUGP1, SYNE2, TACC3, TAF5L, TAF6L, TAMM41, TBC1D13, TBCE, TBL3, TBX20, THUMPD3, TPRKB, TRAF6, TRAPPC8, TRIP12, TSEN2, TTF2, TUBGCP4, TXNDC9, TYMS, UBR3, UCHL5, UFL1, UGGT1, UMPS, USP5, VPS25, VPS8, WDPCP, WDR43, WDR74, WDR91, XPNPEP1, XRCC5, YARS1, YEATS2, ZNF687, ZW10, ZWILCH

Column: Table2.XLSX-Sheet1-Unnamed_16
Caption: Click here for additional data file
Genes (196): ALG12, ANAPC2, APTX, ARMC6, ASPH, ATAD3A, ATM, ATR, B3GALNT2, BCL10, CCDC85C, CCT3, CDC37, CDK1, CERK, CLEC16A, CLINT1, CLNS1A, CNOT1, COPS2, COPS8, COX11, CRYZL1, CYP20A1, DAP3, DCTN5, DDX1, DDX51, DDX54, DHCR7, DHDDS, DICER1, DNAI4, DNAJC21, DPH7, DRC4, DYNC2I1, DYNC2I2, DYNC2LI1, EBNA1BP2, ECD, EIF2B1, EIF2B2, EIF2B5, EIF2D, EIF2S2, EIF3A, EIF3L, EIF5, ELP4, EMG1, EXOC7, EXOSC2, FANCD2, FEN1, GET4, GFM2, GPR161, GRB2, GUF1, HBS1L, HDHD2, HEATR1, HSP90B1, IARS1, IFT46, IFT74, IGHMBP2, IPO11, IPO4, KNTC1, LARP4, LARS1, LIAS, LSM4, MAK16, MAPDA, MAPKAP1, MARS2, MED17, MRPL10, MRPL20, MRPL24, MRPL27, MRPL45, MRPL51, MRPS17, MRPS30, MRPS31, MRRF, MTG2, MTOR, NAA20, NARS1, NCLN, NDUFAF5, NF1, NIF3L1, NOC2L, NOC4L, NOL8, NPEPPS, NPLOC4, NUBP1, NUBPL, NUDCD2, NUDT1, NUP133, ORC3, ORC5, PALS1, PARS2, PDCD2, PDIA4, PDIA6, PDSS1, PDZD11, PEX1, PFDN4, PLEKHH1, PMPCA, POLR1A, POLR1E, POLR3H, PPAT, PSMA5, PSMC5, PSMD11, PSMD13, PSMD3, PSMD5, PSMD6, PSMG2, PTCD1, PWP1, RABL6, RAD50, RDH10, RECQL, RECQL5, RFC2, RFC3, RFX6, RIOK1, RNF10, RNF220, RRP7A, RSL1D1, RTCB, SEC13, SEC22B, SLC25A3, SLC30A5, SMG1, SPDL1, SRRD, SRRM2, SSU72, SUGP1, SYNE2, TACC3, TAF5L, TAF6L, TAMM41, TBC1D13, TBCE, TBL3, TBX20, THUMPD3, TPRKB, TRAF6, TRAPPC8, TRIP12, TSEN2, TTF2, TUBB2B, TUBGCP4, TXNDC9, TYMS, UBR3, UCHL5, UFL1, UGGT1, UMPS, USP5, VPS25, VPS8, WDPCP, WDR43, WDR91, XPNPEP1, XRCC5, YARS1, YEATS2, ZW10, ZWILCH

Column: Table2.XLSX-Sheet1-Unnamed_18
Caption: Click here for additional data file
Genes (185): ALG12, ANAPC2, APTX, ARMC6, ATAD3A, ATM, ATR, B3GALNT2, BCL10, BECN1, CCT3, CDK1, CERK, CLEC16A, CLNS1A, CNOT1, COPS2, COPS8, COX11, CRYZL1, CYP20A1, DAP3, DCTN5, DDX1, DDX51, DDX54, DHCR7, DHDDS, DICER1, DNAJC21, DPH7, DPM1, DYNC2I1, DYNC2I2, DYNC2LI1, EBNA1BP2, ECD, EIF2B1, EIF2B2, EIF2B5, EIF2D, EIF2S2, EIF5, ELP4, EMG1, ENDOG, ESS2, EXOC7, EXOSC2, FANCD2, GATD1, GET4, GFM2, GUF1, HBS1L, HDHD2, HEATR1, HSP90B1, IARS1, IFT46, IFT74, IGHMBP2, IPO11, IPO4, KNTC1, KPNA6, LIAS, LRIG3, LSM4, MAK16, MAPDA, MAPKAP1, MARS2, MED17, MRPL10, MRPL20, MRPL24, MRPL27, MRPL45, MRPL51, MRPS17, MRPS30, MRPS31, MRRF, MTG2, NAA20, NAP1L1, NARS1, NCLN, NDUFAF5, NF1, NIF3L1, NOC2L, NOC4L, NOL8, NPEPPS, NPLOC4, NUBP1, NUBPL, NUDCD2, NUDT1, NUP133, ORC3, ORC5, PARS2, PDCD2, PDCL3, PDIA4, PDIA6, PDSS1, PDZD11, PEX1, PFDN4, PLEKHH1, PMPCA, POLR1A, POLR1E, POLR3H, PPAT, PSMA5, PSMC5, PSMD13, PSMD3, PSMD5, PSMD6, PSMG2, PTCD1, PWP1, RAD50, RARS2, RBL1, RECQL, RECQL5, RFC2, RFC3, RFX6, RIOK1, RNF10, RRAGA, RRP7A, RSL1D1, RSL24D1, RTCB, RTRAF, SEC13, SLC30A5, SMG1, SPDL1, SRRD, SSU72, SUGP1, TAF5L, TAF6L, TAMM41, TBC1D13, TBCE, TBL3, TBX20, THUMPD3, TMEM267, TPRKB, TRAF6, TRAPPC8, TRIP12, TUBGCP4, TXNDC9, TYMS, UBR3, UCHL5, UFL1, UGGT1, UMPS, USP5, VPS25, VPS8, WDPCP, WDR43, WDR74, WDR91, XPNPEP1, XRCC5, YARS1, YEATS2, ZW10, ZWILCH

Column: Table2.XLSX-Sheet1-Unnamed_19
Caption: Click here for additional data file
Genes (183): ADRM1, ALG12, ANAPC2, APTX, ARID1B, ARMC6, ASPH, ATAD3B, ATM, ATR, B3GALNT2, BCL10, BECN1, CCT3, CDK1, CLEC16A, CLNS1A, CNOT1, COPS2, COPS8, COX11, CRYZL1, CYP20A1, DAP3, DCTN5, DDX1, DDX51, DDX54, DHCR7, DHDDS, DICER1, DNAI4, DNAJC21, DPH7, DPM1, DRC4, DYNC2I1, DYNC2I2, DYNC2LI1, EBNA1BP2, ECD, EIF2B1, EIF2B2, EIF2B5, EIF2D, EIF2S2, EIF5, ELP4, EMG1, EXOC7, EXOSC2, FANCD2, GATD1, GET4, GFM2, GUF1, HBS1L, HDHD2, HEATR1, HSP90B1, IARS1, IFT46, IFT74, IGHMBP2, IPO11, IPO4, KNTC1, LIAS, LSM4, MAK16, MAPDA, MAPKAP1, MARS2, MRPL10, MRPL20, MRPL24, MRPL27, MRPL45, MRPL51, MRPS17, MRPS30, MRPS31, MRRF, MTOR, NAA20, NAP1L1, NARS1, NDUFAF5, NIF3L1, NOC2L, NOC4L, NOL8, NPEPPS, NPLOC4, NUBP1, NUBPL, NUDCD2, NUDT1, NUP133, ORC3, ORC5, PARS2, PDCD2, PDCL3, PDIA4, PDIA6, PDSS1, PDZD11, PEX1, PFDN4, PLEKHH1, PMPCA, POLR1A, POLR1E, POLR3H, PPAT, PSMA5, PSMC5, PSMD13, PSMD3, PSMD5, PSMD6, PSMG2, PTCD1, PWP1, RAD50, RECQL, RECQL5, RFC2, RFC3, RFX6, RIOK1, RNF10, RRAGA, RRP7A, RSL1D1, RSL24D1, RTCB, SEC13, SLC30A5, SMG1, SPDL1, SRRD, SRRM2, SSU72, SUGP1, TACC3, TAF5L, TAF6L, TAMM41, TBC1D13, TBCE, TBL3, TBX20, THUMPD3, TMEM267, TPRKB, TRAF6, TRAPPC8, TRIP12, TSEN2, TTF2, TUBGCP4, TXNDC9, TYMS, UBR3, UCHL5, UFL1, UGGT1, UMPS, USP5, VPS25, VPS8, WDPCP, WDR43, WDR74, WDR91, XPNPEP1, XRCC5, YARS1, YEATS2, ZW10, ZWILCH

Column: Table2.XLSX-Sheet1-Unnamed_21
Caption: Click here for additional data file
Genes (159): ADRM1, ALG12, APTX, ARMC6, ASPH, ATAD3A, ATM, ATR, B3GALNT2, BECN1, CCT3, CDC37, CDK1, CLNS1A, COPS8, COX11, CYP20A1, DAP3, DCTN5, DDX1, DDX51, DHCR7, DHDDS, DNAI4, DNAJC21, DPH7, DPM1, DRC4, DYNC2I2, DYNC2LI1, EBNA1BP2, ECD, EIF2B1, EIF2B2, EIF2B5, EIF2D, EIF2S2, EIF3A, EIF3L, EIF5, ELP4, EMG1, ENDOG, ESS2, EXOC7, EXOSC2, FANCD2, FEN1, FNDC3A, GATD1, GET4, GFM2, GNL3L, GPR161, GRB2, GUF1, HBS1L, HDHD2, HEATR1, HSP90AA1, IFT46, IFT74, IGHMBP2, IPO11, IPO4, KPNA6, LARS1, LIAS, LSM4, MAPDA, MAPKAP1, MARS2, MED17, MRPL20, MRPL24, MRPL27, MRPL45, MRRF, MTG2, MTOR, NAA20, NCLN, NF1, NIF3L1, NOC2L, NOC4L, NPLOC4, NUBPL, NUDCD2, NUDT1, NUP133, ORC3, ORC5, PALS1, PARS2, PARVB, PDCD2, PDCL3, PDIA4, PDIA6, PDSS1, PMPCA, POLR1A, POLR3H, PPAT, PSMA5, PSMC5, PSMD11, PSMD13, PSMD3, PSMD5, PSMD6, PSMG2, RABL6, RAD50, RBL1, RECQL5, RFC2, RFC3, RIOK1, RNF220, RRAGA, RRP7A, RSL24D1, RTCB, RTRAF, SEC13, SEC22B, SLC25A3, SLC30A5, SMG1, SRRD, SSU72, TAF5L, TAF6L, TBC1D13, TBCE, TBL3, TRAPPC8, TRIP12, TTF2, TUBGCP4, TXN, TXNDC9, TYMS, UCHL5, UFL1, UGGT1, UMPS, USP5, VPS25, VPS8, WDPCP, WDR43, WDR74, WDR91, XPNPEP1, XRCC5, ZW10

Column: Table1.XLSX-Sheet1-Annotation_in_vertebrates
Caption: Click here for additional data file
Genes (592): AAMP, AARS1, ACP1, ADGRV1, ADRM1, AGK, AIMP2, AK2, ALAD, ALG12, ALKBH1, ALX1, AMD1, ANAPC2, ANAPC5, ANKRD11, ANP32A, APRT, APTX, ARK2C, ARMC10, ARMC6, ASB6, ASCC1, ASPH, ASPM, ATAD3A, ATM, ATR, ATXN10, B3GALNT2, BAZ2B, BBS7, BCCIP, BCL10, BECN1, BEND3, BLMH, BNIP1, BTF3, C1QBP, CAND2, CARS1, CCDC137, CCDC40, CCDC85C, CCDC86, CCND1, CCNF, CCT2, CCT3, CCT7, CCT8, CDK1, CDK10, CDK6, CENATAC, CEP128, CEP89, CERK, CHCHD6, CLEC16A, CLINT1, CLNS1A, CLTC, CNBP, CNOT1, CNOT11, CNOT4, COA5, COMMD6, COMMD9, COPS2, COPS8, COX11, COX16, CRABP2, CRCP, CRYZL1, CTC1, CWC27, CXCR4, CXXC5, CYP20A1, DACH2, DAP3, DARS1, DBX1, DCPH1, DCTN5, DDX1, DDX47, DDX49, DDX51, DDX54, DENND2B, DFFA, DHCR7, DHDDS, DHX29, DICER1, DLG5, DMRTA2, DNAI4, DNAJC21, DNAJC8, DPH5, DPH7, DPM1, DPM2, DRC4, DRG2, DYNC2I1, DYNC2I2, DYNC2LI1, E2F7, EBNA1BP2, ECD, ECPAS, EIF2A, EIF2AK4, EIF2B1, EIF2B2, EIF2B3, EIF2B5, EIF2D, EIF2S3, EIF3A, EIF3D, EIF3I, EIF3L, EIF3M, EIF5, ELF2, ELK3, ELP4, EMG1, EN1, EN2, ERCC4, ESF1, EVX1, EXOC2, EXOC7, EXOSC2, EXOSC9, FAAP24, FAF1, FAM171A1, FAM199X, FAM204A, FANCD2, FARSA, FBXW7, FEN1, FERD3L, FGF3, FGF8, FIGNL2, FJX1, FKBP3, FOXB1, FOXF2, FXN, FZR1, GATA4, GATAD2A, GBX2, GCN1, GDI2, GEMIN4, GET4, GFM2, GLCCI1, GMFB, GNL2, GNL3, GOLGA1, GPATCH1, GPR161, GPS1, GRB2, GSX2, GUF1, HAPLN3, HARS1, HBS1L, HDDC2, HDHD2, HEATR1, HELZ, HES5, HEY2, HGF, HIRA, HMBS, HMGXB3, HNRNPA3, HOXA1, HOXA3, HOXA9, HOXB1, HOXB3, HOXB5, HOXB6, HOXB8, HOXB9, HOXC5, HOXD11, HOXD3, HOXD4, HP1BP3, HSP90B1, HUNK, HYOU1, IARS1, ID3, IFT46, IFT74, IGHMBP2, ILDR2, IMMT, IMPA1, INO80C, INTS10, INTS4, INTS7, INTS8, INVS, IPO11, IPO5, IPO7, KCTD1, KDM5B, KIF20B, KLHDC2, KNTC1, KRR1, LARP4, LARS1, LIAS, LIG3, LLPH, LMX1B, LRRN1, LSM4, LSM7, LTN1, LYAR, LYPLA2, MACROH2A2, MAK16, MALSU1, MANF, MAPDA, MAPKAP1, MARS2, MCM5, MDK, MED17, MED23, MEOX1, MEST, METAP1, METTL18, METTL24, MIX23, MKRN2, MLLT3, MNX1, MOCS3, MORN2, MRPL10, MRPL15, MRPL20, MRPL21, MRPL23, MRPL24, MRPL27, MRPL3, MRPL34, MRPL35, MRPL39, MRPL45, MRPL47, MRPL51, MRPL53, MRPL55, MRPL57, MRPL9, MRPS11, MRPS15, MRPS17, MRPS18A, MRPS18C, MRPS21, MRPS30, MRPS31, MRPS35, MRRF, MRTO4, MSGN1, MSH2, MSI1, MTG2, MTIF2, MTO1, MTOR, MTPAP, MTPN, MTX2, MVD, MYBBP1A, MYCN, MYNN, NAA20, NAA35, NACA, NANS, NAP1L1, NARS1, NAT10, NCLN, NCOA5, NDUFAB1, NDUFAF4, NDUFAF5, NDUFAF6, NEMF, NF1, NIF3L1, NIN, NIP7, NKD1, NKX2-5, NKX3-2, NKX6-2, NLE1, NOAZFP, NOC2L, NOC4L, NOL8, NOM1, NOP14, NPEPPS, NPLOC4, NPR3, NRIP1, NSA2, NUBP1, NUBP2, NUBPL, NUDCD1, NUDCD2, NUDT1, NUF2, NUP133, NUP205, NUP85, NUTF2, NVL, NXN, OGFR, ORC2, ORC3, ORC4, ORC5, PA2G4, PABPC4, PALS1, PAPPA, PARS2, PCF11, PCNP, PDCD2, PDIA3, PDIA4, PDIA6, PDSS1, PDSS2, PDZD11, PEX1, PFDN2, PFDN4, PFN2, PIN4, PITX2, PKIG, PMPCA, PMS2, PNPT1, POLR1A, POLR1E, POLR3H, POMP, POT1, PPA1, PPAT, PPID, PPP2R3C, PRDM12, PRIM1, PRKDC, PRKX, PSMA1, PSMA2, PSMA3, PSMA4, PSMA5, PSMA6, PSMA7, PSMB2, PSMB3, PSMB4, PSMC1, PSMC5, PSMD1, PSMD11, PSMD13, PSMD14, PSMD2, PSMD3, PSMD4, PSMD5, PSMD6, PSMD7, PSMD9, PSME3IP1, PSMG2, PTCD1, PTCD3, PUM3, PUS10, PWP1, QSER1, RAB28, RABEPK, RABL6, RAD50, RAI14, RANGAP1, RASL11A, RBM34, RBM48, RDH10, RECQL, RECQL5, REV3L, RFC2, RFC3, RFX4, RFX6, RIOK1, RNF10, RNF220, RPA2, RPF2, RPL14, RPL21, RPL22, RPL22L1, RPL23A, RPL32, RPL6, RPL7L1, RPLP2, RPN2, RPP40, RPS13, RPS15A, RPS19BP1, RPS6, RRAGA, RRP15, RRP7A, RSL1D1, RSL24D1, RTCB, SCUBE1, SDCCAG8, SDHAF3, SEC13, SEC22B, SETDB2, SHISA2, SKA2, SLC25A3, SLC30A5, SLC35A1, SLC38A10, SMC6, SMG1, SMS, SNX12, SOX1, SPDL1, SPG11, SQLE, SRRD, SSR3, SSU72, STIP1, STRA6, STRADA, STX18, SUCLG2, SUGP1, SURF6, TACC3, TAF5L, TAMM41, TBC1D13, TBCD, TBCE, TBL3, TBX20, TCP1, TDP1, TEN1, TFAM, TFAP4, THUMPD3, TIMM22, TJP1, TKT, TLX1, TMEFF1, TMEM177, TMEM267, TMTC3, TOX2, TPRKB, TRAF6, TRAPPC8, TRIM59, TRIP12, TRMT10C, TRNT1, TSEN15, TSEN2, TSPAN18, TTC1, TTF2, TUBB, TUBGCP4, TWF2, TXN, TXNDC9, TYMS, UBAP2L, UBE2F, UBR3, UBR4, UCHL5, UFL1, UFM1, UGGT1, UMPS, UPF3B, URI1, USP9X, UTP15, VPS25, VPS29, VPS8, WARS1, WARS2, WDPCP, WDR11, WDR3, WDR43, WDR53, WDR91, WNT1, WT1, XRCC5, XRCC6, YARS1, YBX1, YEATS2, YTHDF1, ZBTB26, ZBTB49, ZFP64, ZFYVE28, ZIC5, ZNF410, ZNF511, ZNF830, ZRANB2, ZW10, ZZZ3

Column: Table1.XLSX-Sheet1-Unnamed_15
Caption: Click here for additional data file
Genes (605): AAMP, AARS1, ABCE1, ACP1, ADGRV1, ADRM1, AGK, AIMP2, AK2, ALAD, ALG12, ALKBH1, ALX1, AMD1, ANAPC2, ANAPC4, ANAPC5, ANKRD11, ANP32A, APRT, APTX, ARID1A, ARK2C, ARMC6, ASB6, ASCC1, ASPH, ASPM, ATAD3A, ATM, ATR, ATXN10, B3GALNT2, BAZ2B, BBS7, BCCIP, BCL10, BECN1, BEND3, BLMH, BNIP1, BTF3, C1QBP, CARS1, CCDC137, CCDC40, CCDC85C, CCDC86, CCND1, CCNF, CCT2, CCT3, CCT7, CDC37, CDK1, CDK10, CDK6, CENATAC, CEP128, CEP89, CERK, CHCHD6, CLEC16A, CLINT1, CLNS1A, CLTC, CNBP, CNOT1, CNOT11, CNOT4, COA5, COMMD6, COMMD9, COPS2, COPS8, COX11, COX16, CRABP2, CRCP, CRYZL1, CTC1, CWC27, CXCR4, CXXC5, CYP20A1, DACH2, DAP3, DARS1, DBX1, DCTN5, DDX1, DDX47, DDX49, DDX51, DDX54, DENND2B, DFFA, DHCR7, DHDDS, DICER1, DLG5, DMRTA1, DNAI4, DNAJC21, DNAJC8, DPH5, DPM1, DPM2, DRC4, DRG2, DYNC2I1, DYNC2I2, DYNC2LI1, E2F7, EBNA1BP2, ECD, ECPAS, EIF2A, EIF2AK4, EIF2B1, EIF2B2, EIF2B3, EIF2B5, EIF2D, EIF2S2, EIF2S3, EIF3A, EIF3D, EIF3I, EIF3L, EIF3M, EIF4G3, EIF5, EIF5A, ELF2, ELK3, ELP4, EMG1, EN2, ERCC4, EVX1, EXOC2, EXOC7, EXOSC2, EXOSC9, FAF1, FAM171A1, FAM199X, FAM204A, FANCD2, FARSA, FBXW7, FEN1, FERD3L, FGF3, FJX1, FKBP3, FOXB1, FOXF2, FXN, FZR1, GATA4, GATAD2A, GBX2, GCN1, GDI2, GEMIN4, GET4, GFM2, GINS4, GLCCI1, GMFB, GNL2, GNL3, GOLGA1, GPATCH1, GPR161, GPS1, GRB2, GSX2, GTF2IRD1, GUF1, HAPLN3, HARS1, HBB, HBS1L, HDDC2, HDHD2, HEATR1, HELZ, HES1, HES5, HEY2, HGF, HMBS, HMGXB3, HOXA1, HOXA3, HOXA9, HOXB1, HOXB3, HOXB6, HOXB8, HOXB9, HOXC5, HOXC9, HOXD11, HOXD3, HOXD4, HP1BP3, HSP90B1, HSPA4, HUNK, HYOU1, IARS1, ID3, IFT46, IFT74, IGHMBP2, ILDR2, IMMT, IMPA1, IMPDH2, INO80C, INTS10, INTS4, INTS7, INTS8, IPO11, IPO5, KCTD1, KDM5A, KIAA0825, KIF20B, KLHDC2, KNL1, KPNA6, KRR1, LARP4, LARS1, LIAS, LIG3, LLPH, LMX1B, LRRN1, LSM4, LSM7, LTN1, LYAR, LYPLA2, MACROH2A2, MAK16, MALSU1, MAPDA, MAPKAP1, MARS2, MCM4, MCM5, MDK, MED17, MED23, MEOX1, MEST, METAP1, METTL18, METTL24, MIX23, MKRN2, MLLT3, MNX1, MOCS3, MORN2, MRPL10, MRPL15, MRPL20, MRPL21, MRPL23, MRPL24, MRPL27, MRPL3, MRPL34, MRPL35, MRPL39, MRPL45, MRPL47, MRPL51, MRPL53, MRPL55, MRPL9, MRPS11, MRPS15, MRPS17, MRPS18A, MRPS18C, MRPS21, MRPS30, MRPS31, MRPS35, MRRF, MRTO4, MSGN1, MSH2, MSI1, MTIF2, MTO1, MTOR, MTPAP, MTPN, MTX2, MVD, MYBBP1A, MYCN, MYH10, MYNN, NAA20, NAA35, NACA2, NANS, NAP1L1, NARS1, NAT10, NCAPG2, NCLN, NCOA5, NDUFAB1, NDUFAF4, NDUFAF5, NDUFAF6, NEMF, NF1, NIF3L1, NIN, NIP7, NIPBL, NKD1, NKX2-5, NKX3-2, NKX6-1, NKX6-2, NOAZFP, NOC2L, NOC4L, NOL8, NOM1, NOP14, NOP2, NPEPPS, NPLOC4, NPR3, NRIP1, NSA2, NTN1, NUBP1, NUBP2, NUBPL, NUDCD1, NUDCD2, NUDT1, NUF2, NUP133, NUP205, NUP85, NUTF2, NVL, NXN, OGFOD1, OGFR, OLA1, ORC2, ORC3, ORC4, ORC5, PA2G4, PABPC1L, PAICS, PALS1, PARK7, PARVB, PAX5, PCF11, PCNP, PDCD2, PDIA3, PDIA4, PDIA6, PDSS1, PDSS2, PDZD11, PEX1, PFAS, PFDN2, PFDN4, PIN4, PITX2, PKIG, PMPCA, PMS2, PNPT1, POLR1A, POLR1E, POLR3H, POMP, POT1, POU3F4, PPA1, PPAT, PPID, PPP2R3C, PRDM12, PRIM1, PRKDC, PRKX, PSMA1, PSMA2, PSMA3, PSMA4, PSMA5, PSMA6, PSMB2, PSMB3, PSMB4, PSMB7, PSMC4, PSMC5, PSMD1, PSMD11, PSMD13, PSMD14, PSMD2, PSMD3, PSMD4, PSMD5, PSMD6, PSMD7, PSMD9, PSMG2, PTCD1, PTCD3, PTCH1, PUS10, PWP1, QSER1, RAB28, RABEPK, RABL6, RAD50, RAD51, RAI14, RANGAP1, RASL11A, RBM34, RBM48, RDH10, RECQL, RECQL5, REV3L, RFC2, RFC3, RFX4, RIOK1, RNF10, RNF220, RPA2, RPF2, RPL14, RPL21, RPL22, RPL22L1, RPL23A, RPL32, RPL6, RPL7L1, RPLP2, RPN2, RPP40, RPS13, RPS15A, RPS19BP1, RRAGA, RRP15, RRP7A, RSL1D1, RSL24D1, SDCCAG8, SEC13, SEC22B, SETDB2, SHISA2, SKA2, SLC25A3, SLC30A5, SLC35A1, SLC38A10, SMC2, SMC6, SMG1, SMS, SNX12, SOX1, SPDL1, SPG11, SQLE, SRRD, SRRM3, SSR3, SSU72, STIP1, STRA6, STX18, SUCLG2, SUGP1, SURF6, SYNE2, TACC3, TAF5L, TAF6L, TAMM41, TBC1D13, TBCD, TBCE, TBL3, TBX20, TCP1, TDP1, TEN1, TFAM, TFAP4, THUMPD3, TIMCC, TIMM22, TJP1, TKT, TLN2, TLX1, TMEM177, TMTC3, TOX2, TPRKB, TRAF6, TRAPPC8, TRIM59, TRIP12, TRMT10C, TRNT1, TSEN15, TSEN2, TSPAN18, TTC1, TTF2, TUBA3E, TUBGCP4, TXNDC9, TYMS, UBAP2L, UBE2F, UBE2V2, UBR3, UBR4, UCHL5, UFL1, UFM1, UGGT1, UMPS, UPF3B, URI1, USP5, USP9X, UTP15, VPS25, VPS29, VPS8, WARS1, WARS2, WDPCP, WDR11, WDR3, WDR43, WDR53, WDR74, WDR82, WDR91, WNT1, WNT3, WT1, WTIP, XPNPEP1, XRCC5, XRCC6, YARS1, YBX1, YEATS2, YTHDF1, ZBTB26, ZBTB49, ZFP64, ZFYVE28, ZIC5, ZNF410, ZNF511, ZNF687, ZNF830, ZRANB2, ZW10, ZWILCH, ZZZ3

Column: Table1.XLSX-Sheet1-Unnamed_16
Caption: Click here for additional data file
Genes (573): AAMP, AARS1, ABCE1, ACP1, ACTR3, ADGRV1, AGK, AIMP2, AK2, ALAD, ALG10B, ALG12, ALKBH1, ALX1, ANAPC2, ANAPC4, ANKRD11, ANP32A, APRT, APTX, ARK2C, ARMC6, ASB6, ASCC1, ASPH, ASPM, ATAD3A, ATM, ATR, ATXN10, B3GALNT2, BAZ2B, BBS7, BCCIP, BCL10, BEND3, BLMH, BNIP1, BTF3, C1QBP, CAND1, CARS1, CCDC137, CCDC40, CCDC85C, CCDC86, CCND1, CCNF, CCT2, CCT3, CCT7, CDC37, CDK1, CDK10, CDK6, CENATAC, CEP128, CEP89, CERK, CFAP43, CHCHD6, CLEC16A, CLINT1, CLNS1A, CLTC, CNOT1, CNOT11, CNOT4, COA5, COMMD6, COMMD9, COPS2, COPS8, COX11, COX16, CRABP2, CRCP, CRYZL1, CTC1, CWC27, CXCR4, CXXC5, CYP20A1, DACH2, DAP3, DARS1, DBX1, DCPH1, DCTN5, DDX1, DDX49, DDX51, DDX54, DDX56, DENND2B, DFFA, DHCR7, DHDDS, DICER1, DMRTA2, DNAI4, DNAJC21, DNAJC8, DPH5, DPH7, DPM2, DRC4, DRG2, DYNC2I1, DYNC2I2, DYNC2LI1, E2F7, EBNA1BP2, ECD, EIF2A, EIF2AK4, EIF2B1, EIF2B2, EIF2B3, EIF2B5, EIF2D, EIF2S2, EIF3A, EIF3D, EIF3I, EIF3L, EIF3M, EIF5, ELF2, ELK3, ELP4, EMG1, EN1, EN2, ERCC4, ESF1, EVX1, EXOC2, EXOC7, EXOSC2, EXOSC9, FAAP24, FAF1, FAM171A2, FAM199X, FAM204A, FANCD2, FARSA, FBXW7, FEN1, FERD3L, FGF3, FJX1, FKBP3, FOXB1, FOXF2, FXN, FZR1, GATA4, GATAD2A, GBX2, GCN1, GDI1, GEMIN4, GET4, GFM2, GINS4, GLCCI1, GNL2, GOLGA1, GPATCH1, GPR161, GPS1, GRB2, GSX2, GUF1, HAPLN3, HBS1L, HDDC2, HDHD2, HEATR1, HELZ, HES5, HEY2, HGF, HIRA, HMBS, HMGXB3, HOXA1, HOXA3, HOXA9, HOXB1, HOXB3, HOXB5, HOXB6, HOXB8, HOXB9, HOXC5, HOXD11, HOXD3, HP1BP3, HSP90B1, HUNK, HYOU1, IARS1, ID3, IFT46, IFT74, IGHMBP2, ILDR2, IMMT, IMPA1, INO80C, INTS10, INTS4, INTS7, INTS8, IPO11, IPO4, IPO7, KCTD1, KDM5B, KIF20B, KLHDC2, KNL1, KNTC1, KRR1, LARP4, LARS1, LIAS, LIG3, LLPH, LMX1B, LSM4, LTN1, LYAR, LYPLA2, MACROH2A2, MAK16, MALSU1, MAPDA, MAPKAP1, MARS2, MCM4, MCM5, MDK, MED17, MED23, MEOX1, MEST, METAP1, METTL18, METTL24, MIX23, MKRN2, MLLT3, MNX1, MOCS3, MORN2, MRPL10, MRPL15, MRPL20, MRPL21, MRPL23, MRPL24, MRPL27, MRPL3, MRPL34, MRPL35, MRPL39, MRPL45, MRPL47, MRPL51, MRPL53, MRPL55, MRPL57, MRPL9, MRPS11, MRPS15, MRPS17, MRPS18A, MRPS18C, MRPS21, MRPS30, MRPS31, MRPS35, MRRF, MRTO4, MSGN1, MSH2, MSI1, MTG2, MTIF2, MTO1, MTOR, MTPAP, MTPN, MTX2, MVD, MYBBP1A, MYNN, NAA20, NAA35, NACA, NANS, NARS1, NAT10, NCLN, NCOA5, NDUFAB1, NDUFAF4, NDUFAF5, NDUFAF6, NEMF, NF1, NIF3L1, NIN, NIP7, NIPBL, NKX2-5, NKX3-2, NKX6-1, NKX6-2, NLE1, NOC2L, NOC4L, NOL8, NOM1, NOP14, NOP2, NPEPPS, NPLOC4, NPR3, NRIP1, NSA2, NUBP1, NUBP2, NUBPL, NUDCD1, NUDCD2, NUDT1, NUF2, NUP133, NUP205, NUP85, NVL, NXN, OGFOD1, OGFR, OLA1, ORC2, ORC3, ORC4, ORC5, PA2G4, PAICS, PALS1, PARK7, PARS2, PAX8, PCF11, PCNP, PDCD2, PDIA3, PDIA4, PDIA6, PDSS1, PDSS2, PDZD11, PEX1, PFAS, PFDN2, PFDN4, PIN4, PITX2, PKIG, PLEKHH1, PMPCA, PNPT1, POLR1A, POLR1E, POLR3H, POMP, PPA1, PPAT, PPID, PPP2R3C, PRDM12, PRIM1, PRKDC, PRKX, PSMA1, PSMA2, PSMA3, PSMA4, PSMA5, PSMA6, PSMB2, PSMB4, PSMB7, PSMC4, PSMC5, PSMD11, PSMD13, PSMD14, PSMD2, PSMD3, PSMD4, PSMD5, PSMD6, PSMD7, PSMD9, PSME3IP1, PSMG2, PTCD1, PTCD3, PTCH1, PUM3, PUS10, PWP1, QSER1, RAB28, RABEPK, RABL6, RAD50, RAD51, RAI14, RANGAP1, RASL11A, RBM28, RBM34, RBM48, RDH10, RECQL, RECQL5, REV3L, RFC2, RFC3, RFX4, RFX6, RIOK1, RNF10, RNF220, RPA2, RPF2, RPL14, RPL22, RPL22L1, RPL32, RPL7L1, RPLP2, RPN2, RPP40, RPS13, RPS15A, RPS19BP1, RPS6, RRP15, RRP7A, RSL1D1, RTCB, SCUBE1, SDCCAG8, SDHAF3, SEC13, SEC22B, SETDB2, SHISA2, SKA2, SLC25A3, SLC30A5, SLC35A1, SLC38A10, SMC6, SMG1, SMS, SNX12, SOX1, SPDL1, SPG11, SQLE, SRRD, SRRM2, SSR3, SSU72, STIP1, STRA6, STX18, SUCLG2, SUGP1, SURF6, SYNE2, TACC3, TAF5L, TAF6L, TAMM41, TBC1D13, TBCD, TBCE, TBL3, TBX20, TCP1, TDP1, TEN1, TFAM, TFAP4, THUMPD3, TIMM22, TJP1, TMEFF1, TMEM177, TMTC3, TOX2, TPRKB, TRAF6, TRAPPC8, TRIM59, TRIP12, TRMT10C, TRNT1, TSEN15, TSEN2, TSPAN18, TTC1, TTF2, TUBB2B, TUBGCP4, TWF2, TXNDC9, TYMS, UBAP2L, UBR3, UBR4, UCHL5, UFL1, UFM1, UGGT1, UMPS, UPF3B, URI1, USP5, USP9X, UTP15, VPS25, VPS29, VPS8, WARS1, WARS2, WDPCP, WDR11, WDR3, WDR43, WDR53, WDR91, WNT1, WT1, WTIP, XPNPEP1, XRCC5, XRCC6, YARS1, YBX1, YEATS2, YTHDF1, ZBTB26, ZBTB49, ZFP64, ZFYVE28, ZIC5, ZRANB2, ZW10, ZWILCH, ZZZ3

Column: Table1.XLSX-Sheet1-Unnamed_18
Caption: Click here for additional data file
Genes (502): AAMP, AARS1, ABCE1, ACTR3, ADGRV1, AGK, AIMP2, AK2, ALAD, ALG10, ALG12, ALKBH1, ALX1, AMD1, ANAPC2, ANAPC4, ANAPC5, ANKRD11, ANP32A, APRT, APTX, ARMC10, ARMC6, ASB6, ASCC1, ASPM, ATAD3A, ATM, ATR, ATXN10, B3GALNT2, BBS7, BCCIP, BCL10, BECN1, BEND3, BLMH, C1QBP, CARS1, CCDC40, CCND1, CCNF, CCT2, CCT3, CCT7, CCT8, CDK1, CDK10, CENATAC, CENPS, CEP128, CEP89, CERK, CFAP43, CLEC16A, CLNS1A, CNOT1, CNOT11, COA5, COMMD6, COMMD9, COPS2, COPS8, COX11, COX16, CRCP, CRYZL1, CWC27, CYP20A1, DAP3, DARS1, DCPH1, DCTN5, DDX1, DDX49, DDX51, DDX54, DDX56, DENND2B, DFFA, DHCR7, DHDDS, DICER1, DMRTA2, DNAJC21, DNAJC8, DPH5, DPH7, DPM1, DPM2, DRG2, DYNC2I1, DYNC2I2, DYNC2LI1, DYNLT2B, E2F7, EBNA1BP2, ECD, EIF2AK4, EIF2B1, EIF2B2, EIF2B3, EIF2B5, EIF2D, EIF2S2, EIF2S3, EIF3D, EIF3I, EIF3M, EIF5, ELOVL5, ELP4, EMG1, EN1, EN2, ENDOG, ERCC4, ESF1, ESS2, EVX1, EXOC2, EXOC7, EXOSC2, EXOSC9, FAAP24, FAF1, FAM199X, FAM204A, FANCD2, FARSA, FERD3L, FGF3, FIGNL2, FJX1, FKBP3, FOXB1, FXN, FZR1, GATA4, GATD1, GBX2, GEMIN4, GET4, GFM2, GINS4, GMFB, GNL2, GOLGA1, GPATCH1, GPS1, GSX2, GUF1, HAPLN3, HARS1, HBS1L, HDDC2, HDHD2, HEATR1, HELZ, HEYL, HGF, HIRA, HNRNPA3, HOXA9, HOXC8, HOXC9, HOXD9, HP1BP3, HSP90B1, HUNK, HYOU1, IARS1, ID3, IFT46, IFT74, IGHMBP2, IMMT, INO80C, INTS10, INTS4, INTS7, INTS8, INVS, IPO11, IPO4, KCTD1, KLHDC2, KNTC1, KPNA6, KRR1, LIAS, LIG3, LLPH, LRIG3, LSM4, LSM7, LYAR, LYPLA2, MACROH2A2, MAK16, MANF, MAP2K6, MAPDA, MAPKAP1, MARS2, MCM4, MCM5, MED17, MED23, MEOX1, MEST, METAP1, METTL24, MIX23, MKRN2, MLLT3, MNX1, MOCS3, MORN2, MRPL10, MRPL15, MRPL20, MRPL21, MRPL23, MRPL24, MRPL27, MRPL3, MRPL34, MRPL35, MRPL39, MRPL45, MRPL47, MRPL51, MRPL53, MRPL57, MRPL9, MRPS11, MRPS15, MRPS17, MRPS18A, MRPS18C, MRPS21, MRPS30, MRPS31, MRPS35, MRRF, MRTO4, MSGN1, MSH2, MTG2, MTIF2, MTO1, MTPAP, MTX2, MYBBP1A, MYCN, MYNN, NAA20, NAA35, NACA, NAP1L1, NARS1, NAT10, NCLN, NCOA5, NDUFAF4, NDUFAF5, NDUFAF6, NEMF, NF1, NIF3L1, NIN, NIP7, NKX2-5, NKX3-2, NLE1, NOAZFP, NOC2L, NOC4L, NOL8, NOM1, NOP14, NPEPPS, NPLOC4, NPR3, NSA2, NUBP1, NUBP2, NUBPL, NUDCD1, NUDCD2, NUDT1, NUF2, NUP133, NUP205, NUP85, NVL, OGFOD1, OGFR, OLA1, OLIG2, ORC2, ORC3, ORC4, ORC5, PAICS, PARK7, PARS2, PCF11, PCNP, PDCD2, PDCL3, PDIA4, PDIA6, PDSS1, PDSS2, PDZD11, PEX1, PFAS, PFDN2, PFDN4, PIN4, PITX2, PKIG, PLEKHH1, PMPCA, PMS2, PNPT1, POLR1A, POLR1E, POLR3H, POMP, POT1, PPAT, PPID, PPP2R3C, PRIM1, PRKDC, PRKX, PSMA1, PSMA2, PSMA3, PSMA4, PSMA5, PSMA8, PSMB2, PSMB3, PSMB4, PSMB7, PSMC4, PSMC5, PSMD1, PSMD13, PSMD14, PSMD2, PSMD3, PSMD5, PSMD6, PSMD7, PSMD9, PSME3IP1, PSMG2, PTCD1, PTCD3, PUM3, PUS10, PWP1, QSER1, RAB28, RABEPK, RAD50, RAD51, RAI14, RARS2, RASL11A, RBL1, RBM28, RBM34, RBM48, RECQL, RECQL5, RFC2, RFC3, RFX4, RFX6, RIOK1, RIOX1, RNF10, RPA2, RPF2, RPL14, RPL21, RPL22L1, RPL23A, RPL32, RPL6, RPL7L1, RPLP2, RPN2, RPS13, RPS15A, RPS6, RRAGA, RRP15, RRP7A, RSL1D1, RSL24D1, RTCB, RTRAF, SCUBE1, SDCCAG8, SDHAF3, SEC13, SLC30A5, SLC35A1, SLC38A10, SMG1, SMS, SNX12, SPDL1, SRRD, SSU72, STIP1, STX18, SUGP1, SURF6, TAF5L, TAF6L, TAMM41, TBC1D13, TBCD, TBCE, TBL3, TBX20, TCP1, TDP1, TEN1, TFAM, THUMPD3, TIMCC, TIMM22, TLX1, TMEM177, TMEM267, TMTC3, TPRKB, TRAF6, TRAPPC8, TRIM59, TRIP12, TRMT10C, TRNT1, TSEN15, TTC1, TUBGCP4, TXNDC9, TYMS, UBAP2L, UBE2F, UBE2V2, UBR3, UBR4, UCHL5, UFL1, UFM1, UGGT1, UMPS, UPF3B, URI1, USP2, USP5, UTP15, VPS25, VPS29, VPS8, WARS1, WARS2, WDPCP, WDR11, WDR43, WDR53, WDR74, WDR91, WNT1, WT1, WTIP, XPNPEP1, XRCC5, XRCC6, YARS1, YBX1, YEATS2, ZBTB49, ZFP64, ZFYVE28, ZNF410, ZNF511, ZNF830, ZRANB2, ZW10, ZWILCH, ZZZ3
